Paper: PMC12111097
Source: Rummagene, which extracts columns of genes from supplementary tables. Genes are given as human symbols even where the study used another organism, and not in the table's order.

Column: ijms-26-04653.nxml-Table_5-GEN
Genes (14): BRD1, CELSR1, FBLN1, GRAMD4, MAPK8IP2, NUP50, PHF21B, PIM3, PLXNB2, SBF1, SCUBE1, SHANK3, SULT4A1, TBC1D22A

Column: ijms-26-04653.nxml-Table_6-GEN
Genes (8): ALG12, MPPED1, PPARA, PRR5, RABL2B, TTLL12, WNT7B, ZBED4
